Gene lists read by software from the paper's tables and supplementary files (Rummagene). Names were converted to human gene symbols, whatever the organism studied; row order is not kept.

Genes (15): ZNF215, NLRP14, OLFML1, RBMXL2, PPFIBP2, METTL15, OR6A2, OR10A5, SYT9, ARL14EP, MPPED2, KCNA4, OR2D2, OR10A4, FSHB
Column: 12711_2025_993_MOESM9_ESM.txt--Gene_name

Genes (24): ADAMTS13, RPL7A, STKLD1, ADAMTSL2, SURF1, OBP2B, ABO, MYMK, SURF6, VAV2, CACFD1, GBGT1, DBH, GTF3C5, SLC2A6, MED22, SORCS1, CEL, RALGDS, SARDH, SURF4, FAM163B, SURF2, REXO4
Column: 12711_2025_993_MOESM10_ESM.txt--Gene_name

Paper: PMC12351827
